Paper: PMC3031455
Gene lists read by software from the paper's tables and supplementary files (Rummagene). Names were converted to human gene symbols, whatever the organism studied; row order is not kept.

Column: v1.xml-Table_1-Pathway
Genes (5): EGFR HDAC9 IGF1 TNFSF10 VEGFA
